Gene lists read by software from the paper's tables and supplementary files (Rummagene). Names were converted to human gene symbols, whatever the organism studied; row order is not kept.

Genes (24): KIR2DL3 KIR2DL1 LAG3 HAVCR2 IL10 NECTIN2 TGFB1 PDCD1LG2 CD244 IDO1 CD274 CTLA4 BTLA KDR PDCD1 CSF1R CD160 VTCN1 ADORA2A CD96 TIGIT IL10RB TGFBR1 LGALS9
Column: mmc4.docx-1-Immunoinhibitors

Genes (44): CD27 VSIR TMIGD2 CD48 IL2RA ICOSLG TNFSF4 CD40LG TNFSF13 TNFRSF9 TNFSF9 TNFSF15 CD40 TNFRSF13B HHLA2 CD80 STING1 CXCR4 IL6 TNFRSF14 ICOS TNFRSF25 CD28 RAET1E KLRK1 TNFSF14 NT5E ENTPD1 CXCL12 PVR TNFSF18 TNFRSF4 CD86 CD276 TNFRSF17 MICB ULBP1 TNFRSF8 KLRC1 IL6R TNFRSF18 TNFRSF13C LTA TNFSF13B
Column: mmc4.docx-2-Immunostimulators

Genes (21): HLA-B B2M TAP2 HLA-DOB HLA-C HLA-DQA1 HLA-DOA HLA-G TAPBP HLA-F HLA-A HLA-DQB1 HLA-DPB1 HLA-DQA2 TAP1 HLA-DMB HLA-DRB1 HLA-E HLA-DPA1 HLA-DRA HLA-DMA
Column: mmc4.docx-3-MHC_molecule

Paper: PMC11369455
